Paper: PMC10212919
Gene lists read by software from the paper's tables and supplementary files (Rummagene). Names were converted to human gene symbols, whatever the organism studied; row order is not kept.

Column: 41598_2023_Article_35813.nxml--Dog
Caption: Read count generated by WES, mapping rate, and coverage are shown in Additional file **1**  Gene mutations identified in whole exome sequencing and validated by Sanger sequencingDog 1TP53Dog 2N4BP2PDGFRBDog 3GARNL3HTR2CNR3C2NRXN3SH3KBP1Dog 4PTPN11ZMYM3Dog 5ASMTC7CLCA4COL11A1FBN1FRAS1FREM2GGNBP2LAMA1MLECMTX2NUGGCOPCMLPDGFDRELNRIPK1SLC6A13SMARCAL1
Genes (28): PDGFD N4BP2 RELN GARNL3 ASMT SH3KBP1 NRXN3 PDGFRB FBN1 SLC6A13 MTX2 PTPN11 TP53 OPCML CLCA4 FREM2 HTR2C COL11A1 SMARCAL1 RIPK1 FRAS1 NR3C2 GGNBP2 C7 ZMYM3 NUGGC MLEC LAMA1

Column: 41598_2023_35813_MOESM2_ESM.xlsx-Sheet1-Supplementary_dataset_file_2_Differentially_expressed_genes_that_were_downregulated_in_histiocytic_tissues_compared_with_peripheral_blood_monocytes
Caption: prepared as technical replicates, respectively (Fig. 1). When compared GEPs between HS and PBMoC, 147**2**  Supplementary Information 2
Genes (162): PLEKHO2 CRLF2 NALCN SLC10A1 HERC6 ZC3HAV1 SOAT1 SLC29A3 FBXO30 ZNF550 FGD6 B3GNT2 TET2 SNX16 BMX SLC6A3 SNX20 P2RX4 CREBRF ATP1B3 GCLC NETO2 PLXNA4 TTYH1 ARRDC3 KCTD4 FIG4 SKIL AK9 IL10RB ILDR1 KLHL28 LTF AMPD3 LRRC18 GLIPR1 DMD TMEM50B MBNL2 FBN2 RIC1 PRLR CMTM6 BLTP3B GPR137B SLC17A8 RAB8B CEP85L TIPARP SLC7A11 PADI3 REV3L SLC38A2 SRXN1 CD59 JCAD ACAN IL7R IFNLR1 BMAL1 APCDD1 VCPIP1 IRAK2 ZEB2 ZBTB24 TMEM40 HTR2B SDR16C5 PTGR1 DCSTAMP PTPRN2 GJB2 TXNRD1 ZFYVE26 IFNAR1 MYD88 SLURP1 ACSL1 REL SLC3A2 BLVRA RPL37 PTGER4 SLC71A1 SLC7A7 ATP2B1 SULF2 NCOA2 SOD2 TCN1 TCP11L2 DLEC1 MAP3K1 SESN2 MTMR3 MITF URI1 ITGB7 GSDME TBC1D23 ATP6V1A MACC1 SLAMF9 KIAA0513 SGSM1 HACE1 GABRQ IFNAR2 PIAS1 RALGAPA2 MS4A2 SLC15A1 ADAM9 PLEKHM3 NOD2 FPR2 FAM20A RGS2 TRPV3 PPM1L GSAP GP6 KYNU KLHL25 MYLIP GNAT3 NQO1 CD1C LRP2 ANXA7 PARP14 CCR9 KLHL24 LNPEP SLC27A2 ANO5 KBTBD7 PLIN2 GSR KCNG3 BACH2 TENT5A MFSD1 MAP3K8 PPBP REPS1 PTPRE DAPK1 ZNF789 MORC3 PLBD1 CMTR2 GBE1 SYNJ1 OR10K2 SLC16A6 TNFRSF13B ISOC1 HAVCR1 MINAR1 DNAJB14 DGAT2

Column: 41598_2023_35813_MOESM1_ESM.xlsx-Sheet1-Supplementary_dataset_file_1_Differentially_expressed_genes_that_were_upregulated_in_histiocytic_tissues_compared_with_peripheral_blood_monocytes
Caption: performed RNA-seq using four tumor samples. Its performance metrics are shown in Additional file **1**  Supplementary Information 1
Genes (820): LRRIQ1 ARHGEF25 FLYWCH2 SLC4A3 BMP2 ADCY3 VWCE CHST1 STKLD1 ADAM11 HOXB3 FGF7 PACSIN3 CMIP MRC1 SOX18 BSG PDGFA DNAAF4 TMEM79 ZNF532 TNS2 KLHL23 NES NT5DC3 CACNA2D2 EBF4 EVA1A MCM10 SLC29A1 CDC20 MAGI2 MRGPRF GPX8 DLX1 ADAMTS14 NR2F2 TSHZ3 EDIL3 CCL24 ANKRD29 GGN POLE SCN9A PRC1 SCARA3 SLC2A4RG MTFR2 ECT2 TAF15 PABIR2 MEIS3 NLGN2 HOXA1 TCP11 EEF2 ATP6V0A4 CDC45 NOTCH3 MLLT6 ERF PDE3A KIF23 HELLS ZFHX2 CEP55 LAMB1 MYO18A FAM13C BEND3 SATB2 ZNF48 STX10 HOXD8 THOP1 SLC22A17 DEXI COL14A1 ISLR HEXIM1 CNTLN CENPE DNM3 TFAP2A KRT7 PLK1 HSPB2 SPRED2 UACA RIIAD1 USHBP1 ORC6 MAN2C1 HCFC1R1 ZNF704 ODAD3 CMYA5 MST1R ETV5 DMPK ARHGEF15 NEIL3 EVA1B FAP TINAGL1 TPX2 SRPX2 TRIM41 MYBL1 PM20D1 NYNRIN PTK2 CDC42EP1 CCN2 DZIP1 RFNG DKK3 ANO1 TOP2A ETV1 SOX4 FOSB CADPS2 OPHN1 JAM2 FLNC ACTN4 SHC4 LARP6 NRM LSM14B SPC24 NAV2 ABI3BP CCDC91 CCDC8 PLEKHG2 AHDC1 MRPL34 RTL6 PRKACA ACADL TFAP4 RHOBTB3 CDCA3 ZDHHC1 ZBTB12 NHSL1 AKT1S1 SRPK3 RMI2 YES1 IQGAP3 CDH11 NFIB NCAPH BGN CENPM TK1 COL16A1 ROBO4 MTA1 ARNT2 ROM1 TBX15 NPR1 IFT54 CHAF1A C1R CAVIN3 MYH14 TBKBP1 SPARCL1 BUB1 ABHD17C DEPDC1 PCOLCE FAM161A MMP14 ROBO2 ATP9A HOXB6 TBX18 LAMA2 CASTOR2 EVC PTGIS NR2F6 DACT1 BBS12 TYRO3 ENAH SMARCD3 OSCP1 PAX9 IKZF4 CDH3 IRGQ LDB2 EPN1 LIPE ACOT11 LUM FOXM1 E2F8 ATP13A2 PBX4 TMEM201 APLP1 SCAF1 CDR2L NDUFA3 TNPO2 C1QB LOXL2 SSPN UHRF1 GPT WFIKKN1 TJP1 ARMCX1 HOXC6 CDCA8 LMCD1 FAM78B HTRA3 BFSP1 SPON1 ARHGEF17 LPAR1 NT5M CAVIN1 SMC2 SSRP1 CCN1 SYNGAP1 GIPC1 STC1 BAHCC1 TSPAN7 KIAA1755 MNT CYGB HOXC4 ORC1 ARFGEF3 PIK3C2B CACNB3 FKBP10 RILPL1 TSNAXIP1 KIF22 MFAP4 FGD5 PROB1 NXPH3 PRPH SEMA4C SKA2 ELAPOR2 PKN3 FAM171A2 MTCL1 DHRS3 PDE6A KIF18B COL12A1 MKNK2 GDF15 CACHD1 HSPG2 PHF12 PBK RAVER2 SUV39H1 SNAI2 ASIC2 COL1A2 PLCB4 ANLN MARK4 RAI14 PALM3 DVL1 LDOC1 IDUA NCAPG DUOX1 ADGRA2 CCDC191 TTC23 RETREG3 LRRC24 PLSCR4 ATN1 CDC42EP5 KIAA1671 PPP1R14A FRAS1 REXO1 CIMAP1B DYNC2I2 CENPN CASKIN2 SNAP91 ARHGAP39 TADA2B CCNB3 PPP1R3D STK33 HMCN1 LFNG FBXL7 SMO TMEM170A PCBP1 EVL SOX12 SETD1A MEGF8 DUT NECAB3 SRGAP1 EFEMP2 MYO3A MAP7D2 TICRR MORN5 FOXP4 ADAMTS4 TLE2 ACTA2 MEGF6 ZDHHC8 RAB5C CAV1 SHROOM4 DNPH1 COL5A2 COL3A1 POMGNT2 TMEM74B MORN1 NCKAP5 HMGA1 TNXB TMCC2 RECK ATRNL1 CMSS1 CD34 BCL9L PRRC2A SPAG5 PPP1R13L TPM2 DCN FILIP1 MELK DNA2 CLDN1 SPAG6 NKAIN1 CRLF1 RYK SCN2B SLF1 TMEM253 LTBP2 IGFBP7 HOXD3 TANC1 LYVE1 ZBTB47 C1S FGF5 EGFR HSPB6 ARHGEF39 FANCA MYL5 ARV1 AXIN2 PIEZO2 NFATC4 NRIP1 FZD4 PCDH7 BCAT2 CDK18 CCDC78 NHLRC1 SAP30L NRCAM PDE10A FBLIM1 GRAMD1C DES PCSK4 SLC26A1 MAPT PLPP2 NEO1 CCDC6 KIFC1 THBD GFPT1 INPP1 DNAAF19 ITPKA TXNDC5 PITPNM2 TMEM98 KIF1C NR2E1 COL1A1 TAGLN2 AMOTL2 ESPL1 MIS18A CLEC11A ZNF503 PCBP4 TP73 MAP9 TERT PRKCSH CDKN2C ENKD1 DIAPH3 ADAM33 CTTN RIMKLA ZNF462 SCN1B ZBTB7B FSCN1 RHNO1 PLEKHH1 GLIS2 HIC1 HOXB9 ZNF703 CCDC137 MSRB3 ARHGEF37 HOXB7 TSPAN11 VASN CDKN1B YBX1 SSC5D BICC1 FOXF1 GALM ARHGAP23 UBE2T ST14 CBX7 SLC25A21 IFT27 SIX1 TIGD5 HTRA1 UBE2C EFHC1 C1QC CRABP2 MIPOL1 KAT2A EMP2 CPT1C MPZL1 ARL6IP4 RAB34 PER2 WHRN SLC6A17 TMEM132B GTSE1 DDN PTPRM TLN2 FADS2 EVC2 PLXNA2 RNASEH2A ABCC9 CRYAB RAB15 ALOX15B ZWINT PTPRK VPS37D GAS1 IGSF8 SLC9A5 TMEM229B SPRY2 CCDC150 ZBTB4 SMAD7 PCGF2 IFT38 PARD3B KANK2 HOXC13 CUEDC1 MID1 GINS2 ANP32A PHLDB2 TBC1D8B CAMK2G DCLK1 ARSJ PAX8 FHDC1 PAPPA FZD2 ARHGAP29 HSD17B6 HSPB8 ATF5 CHRNE BMP8B CDC6 PLEKHG5 DOCK6 LTBP4 MAST4 LRP3 AGMO ENTPD2 PCOLCE2 RFX1 POLA2 CENPA P3H2 LAMA4 DNMT3B GNA14 CCDC30 SPC25 PRR12 ZNF575 SLC5A2 MAMSTR ACVR2B FDX2 CRYL1 SPRY4 ACTA1 WASF3 SGCE CDKN3 PRDX2 RERG PRRX1 FGD1 PYCR3 PPP1R9B TCHP SF3B5 FGFR1 THRB PANK1 CIT RPS21 ARHGAP44 PKP4 RSPH6A MEX3B ITGB5 ISL1 MELTF UNC5A CDK14 DNAAF11 BACE1 TCF7L1 EPHA2 SCRIB BEND7 PANX2 MRFAP1 MNMIP1 NOS3 PIK3R2 TROAP LIN7C SNCG ARHGAP31 NEK10 HMGB3 BNC2 LIX1L SFXN5 STRA6 RAD54L ACP6 SAMD11 PDGFRA CHMP4B TSPAN9 HEXIM2 SMIM3 EFEMP1 MMP12 CCNB1 PHLDA1 PRSS22 ZNF316 ITGA3 CCNF NHS PCBP2 KIF4A BAHD1 CSPG4 PTK7 RXRG POGLUT2 ARHGAP42 UBALD1 MPDZ DLL4 MCAM NEK2 PIMREG MYBL2 TAGLN3 HAPLN3 NUF2 PDPN SPARC FBLN1 PPP1R13B EIF5A INO80E RCC1 KIF20A FKBP7 PLTP FBN1 KIAA1217 HOXB13 MEIS2 ADAMTS17 FKBP9 IRAK1 GLI2 C6 SLC2A10 CRTC1 ZFPM2 FZD1 VASH2 FERMT2 SERPINH1 RGS11 ERC2 CORO6 SMAGP TTC23L POLD1 TMEM167B PLEKHA7 P3H4 RHOJ DYSF PLLP CNTROB E2F7 TGFB1I1 ANGPT1 TONSL CX3CL1 RGMA TBX2 ANTXR1 KCNMB1 GTF2IRD1 MORC4 ARHGEF11 CLSPN WWC3 SEMA6D PLXDC1 MECOM SH3D19 MGAT5B EPN2 CISD3 MTARC2 ZNF775 SYTL4 COL6A1 SPEF1 PROM1 RAD23B TPBG COL6A3 PSMC3IP KLHL3 PTPDC1 EMC10 EPB41L4A CDCA5 KDELR3 ANKRD13B BRCA1 GCAT TEAD4 MTSS2 NOS2 ARHGEF10 ETV4 BEGAIN ICA1L DAB2IP CAP2 FAT1 COX14 BUB1B DPYSL2 KIAA1614 IRF2BP1 TMEM25 FAH CENPH PTGES2 SLC10A6 TSLIG3B PRKCI MAZ COL5A1 EGLN1 DAPK3 CBX1 ESM1 DTL GASK1B ACTN1 HOXA4 SLC35C1 MTMR2 PRXL2C IQSEC2 KAZALD1 VWA7 SPIRE2 WFS1 CCDC184 LHX1 COL8A2 FNDC5 ZBTB8A ABCC5 UBE2E1 COL4A1 FAM217B PTGDS RAB6B EFS RASL10B WDPCP SOX9 TMEM54 MMP2 EPHB4 SPTB PTPN14 RACGAP1 GABBR2 PPP1R14C MYL6B ZNF710 PPFIA3 PBXIP1 DOC2A OSMR EIF4EBP2 TRPM4 DCTPP1 CLU DENND2B AKT1 DAG1 ADCY6 MKI67 BCR COL17A1 CAMTA2 AK1 COL22A1 COL4A2 MFGE8 TGFB3 PLEKHG4 BDKRB2 LRFN4 CLCN2 GUCY1A2 KANK3 MMP1 MLLT1 ASAP2 FAM81A DCK TSPAN18 RTKN RPL22 RSPH9 CENPI NMNAT2 CDT1 FHL1 AEBP1 TEAD3
